Gene lists read by software from the paper's tables and supplementary files (Rummagene). Names were converted to human gene symbols, whatever the organism studied; row order is not kept.

Genes (12): AGER, BRCA1, CDK1, CDKN1A, CDKN2A, COL1A1, GAPDH, MKI67, MMP1, MMP3, PKMYT1, RAD51
Column: nutrients-17-01862.nxml-Table_1-Gene

Paper: PMC12156997
